Gene lists read by software from the paper's tables and supplementary files (Rummagene). Names were converted to human gene symbols, whatever the organism studied; row order is not kept.

Genes (17): DIO3, ZNF354C, BTBD1, PRPH, TXNRD1, RPS6, USP46, SENP3, SP3, NECAB3, ZNF10, NAPRT, ZC3H15, ZNF134, RALY, CMTM3, GATM
Column: ijmm-44-03-0787.nxml--Genes
Caption: region. The top 20 DMGs with CpGs sorted according to FDR are presented in **Table I**  The top 20 significant differentially methylated genes (DMGs) with CpGs between bad prognostic group and good prognostic group sorted according to false discovery rate (FDR)NECAB3ZNF354CPRPHLOC389332SP3LOC647309DIO3C20orf199ZC3H15NAPRT1ZNF10ZNF134BTBD1USP46SENP3RPS6GATMTXNRD1RALYCMTM3

Paper: PMC6657967
